Paper: PMC12346087
Source: Rummagene, which extracts columns of genes from supplementary tables. Genes are given as human symbols even where the study used another organism, and not in the table's order.

Column: cancers-17-02464.nxml-Table_1-Neuropeptide_Genes
Genes (9): GAST UCN2 NMB APLN LYNX1 AGT NUCB2 NMU SCG5

Column: cancers-17-02464.nxml-Table_2-Neuropeptide_Genes
Genes (9): NUCB2 AGT APLN SCG5 NMU LYNX1 NTS GAST NMB
